Gene lists read by software from the paper's tables and supplementary files (Rummagene). Names were converted to human gene symbols, whatever the organism studied; row order is not kept.

Genes (7): GCLM, HMOX1, KEAP1, NNT, NQO1, SOD2, XDH
Column: NIHPP2025.01.08.632009v1-supplement-3.pdf-4-Unnamed_1

Paper: PMC11761749
